Paper: PMC9886283 (part 201 of 238)
Gene lists read by software from the paper's tables and supplementary files (Rummagene). Names were converted to human gene symbols, whatever the organism studied; row order is not kept.

Column: Table1.XLSX-target_module_dn_symbol-Unnamed_160
Caption: Click here for additional data file
Genes (2460): AARS1 ABCA3 ABCB4 ABCB6 ABCB9 ABCC4 ABCC5 ABCC9 ABCD1 ABCD2 ABCE1 ABHD10 ABHD18 ABLIM3 ACACA ACAT1 ACLY ACO1 ACOT9 ACSF2 ACSM5 ACTB ACTL6A ACTL6B ACTMAP ACTN4 ACTR5 ACTR6 ACTR8 ACVR1 ACVRL1 ADAM10 ADAM11 ADAM12 ADAM22 ADAM30 ADAMTS3 ADAMTS6 ADAMTSL4 ADAP2 ADAR ADARB2 ADCY2 ADCY3 ADCY6 ADD1 ADD2 ADGRA2 ADGRA3 ADGRB2 ADGRF5 ADGRL1 ADGRL3 ADH5 ADI1 ADISSP ADK ADM2 ADORA2B ADORA3 ADRA2C ADTRP AFAP1 AGGF1 AHCYL1 AHI1 AIMP2 AK1 AK2 AKAP13 AKAP7 AKR1C1 AKT1 ALDH18A1 ALDH1B1 ALDH1L1 ALDH3B1 ALOXE3 ALPK3 AMD1 AMIGO2 AMPD2 ANAPC2 ANK3 ANKEF1 ANKMY1 ANKRD2 ANO2 ANO3 ANP32A ANP32B ANP32E ANTKMT ANXA2 ANXA5 ANXA7 AOC3 AP1M2 AP2B1 AP2S1 AP3D1 AP3S1 APAF1 APBB3 APEX1 APIP APOBR APOM APP APPBP2 APRT ARAF ARAP2 ARC ARCN1 AREL1 ARFGAP2 ARFGAP3 ARFIP2 ARHGAP11A ARHGAP19 ARHGAP29 ARHGAP33 ARHGAP44 ARHGAP45 ARHGDIA ARHGEF10L ARHGEF15 ARHGEF2 ARHGEF9 ARID3B ARIH2 ARL1 ARL6IP1 ARL6IP4 ARL6IP5 ARMC8 ARMCX1 ARMCX2 ARMCX6 ARMH3 ARNT2 ARPC1B ARPC5 ARPP19 ARSA ARSB ARSD ARSF ARSJ ARVCF ASAP1 ASCC2 ASCC3 ASF1B ASIC1 ASL ASPN ASRGL1 ASS1 ATAT1 ATF1 ATF3 ATG14 ATG4B ATG5 ATM ATMIN ATOX1 ATP11B ATP13A2 ATP1B1 ATP1B3 ATP2B2 ATP2C1 ATP2C2 ATP5F1E ATP5MC1 ATP5MC2 ATP5MC3 ATP5MF ATP6V1A ATP6V1B2 ATP6V1G1 ATR ATRAID ATRNL1 ATRX AVPR1A AXL B2M B3GAT1 B3GAT3 B3GNT3 B3GNT4 B4GALNT1 B4GALT3 B4GAT1 BACE2 BACH1 BAG3 BAG6 BAHD1 BAIAP3 BAK1 BARD1 BATF BATF3 BAZ1A BBOF1 BCAP31 BCKDK BCL2A1 BCL2L11 BDH1 BDH2 BEND5 BEST1 BFAR BICRA BIN1 BIN3 BIRC5 BLCAP BLK BLVRA BMI1 BMPR1A BMPR2 BNC1 BNC2 BNIP1 BNIP3L BOP1 BPGM BRCA1 BRD1 BRD3 BRIP1 BRIX1 BRMS1 BSDC1 BSN BTN2A1 BTN3A1 BUB1 BUB3 BUD23 BUD31 BZW1 C11orf58 C11orf68 C1QA C1QBP C1QL1 C1QTNF1 C1orf159 C2 C2CD5 C3orf52 C5AR1 C6orf47 CA14 CA2 CAAP1 CAB39 CACNA1C CACNA1G CACNA1I CACNB1 CACNG2 CAD CALB2 CALCOCO1 CALML3 CALU CAMK1 CAMKV CAMLG CAMSAP2 CAMTA2 CANT1 CAP1 CAP2 CAPN10 CAPN11 CAPN2 CAPRIN1 CAPZA2 CAPZB CARF CASC3 CASD1 CASP10 CASP3 CASP8 CASS4 CBFA2T2 CBLL1 CBX3 CBX5 CBY1 CCDC134 CCDC15 CCDC186 CCDC28A CCDC28B CCDC59 CCDC68 CCDC91 CCDC93 CCL11 CCL19 CCL8 CCNA2 CCNB1IP1 CCNB2 CCND3 CCNE2 CCNT1 CCP110 CCPG1 CCR1 CCR7 CCRL2 CCS CCT3 CCT4 CCT5 CCT6A CCT7 CCT8 CD151 CD2 CD27 CD2BP2 CD302 CD320 CD52 CD55 CD63 CD74 CD81 CD93 CDADC1 CDC23 CDC25A CDC25C CDC27 CDC34 CDC40 CDC42 CDC42BPA CDC6 CDC73 CDH10 CDH13 CDH2 CDH5 CDH8 CDIP1 CDIPT CDK1 CDK14 CDK2AP1 CDK3 CDK4 CDKL2 CDKN1A CDKN2B CDKN2D CDKN3 CDON CEACAM1 CEBPB CELF1 CELSR3 CEMIP2 CENPA CENPB CENPF CENPM CENPU CEP290 CEP295 CEP70 CEP76 CERT1 CFAP20 CFAP46 CFAP74 CFP CHAD CHEK2 CHERP CHL1 CHMP4A CHMP7 CHPT1 CHST1 CHST11 CHST12 CHST15 CIAO2B CIAPIN1 CIB1 CKAP5 CKB CLBA1 CLDN1 CLEC10A CLEC3B CLIC5 CLIP3 CLK3 CLK4 CLSTN1 CLTC CLUH CMA1 CMC2 CMPK1 CNDP2 CNGA1 CNIH1 CNP CNPY2 CNR1 COA1 COA3 COG2 COG4 COL6A2 COL6A3 COL9A1 COLGALT1 COLQ COMMD4 COPE COPG1 COPS5 COPS8 COPZ1 COQ2 COQ3 COQ7 COTL1 COX11 COX15 COX4I1 COX5A COX5B COX6B1 COX7A2 COX8A COXFA4 CPE CPNE1 CPNE3 CPOX CREG1 CRHBP CRK CRKL CRLF1 CRLF3 CROCC CRTAP CRYBG2 CRYBG3 CSE1L CSF2 CSNK1E CSNK1G1 CSNK1G3 CSNK2A2 CSNK2B CSRP1 CSTB CSTF2 CTDNEP1 CTIF CTNNBIP1 CTNND1 CTPS1 CTSB CTSC CTSE CUEDC1 CUEDC2 CUL2 CUL7 CUTC CWC25 CWF19L1 CXCL6 CYBA CYC1 CYCS CYP2C9 CYP3A4 CYREN CYRIA CYTH1 CYTH3 DAG1 DAGLA DALRD3 DAP3 DARS1 DAZAP1 DBF4B DBI DCAF15 DCAF16 DCP1A DCPS DCTN2 DCTN3 DCTN6 DCUN1D1 DCXR DDAH2 DDOST DDX1 DDX10 DDX11 DDX21 DDX25 DDX31 DDX3Y DDX46 DDX47 DECR2 DEFB1 DENND1A DENND5A DEPP1 DESI2 DGAT1 DGCR2 DGCR8 DGKA DGKI DHRS3 DHRS7 DHRS9 DHX16 DIAPH1 DICER1 DIMT1 DIPK1A DIPK2B DIXDC1 DKC1 DKK1 DLC1 DLD DLGAP4 DLGAP5 DMXL2 DNAAF11 DNAH6 DNAI4 DNAJB14 DNAJC10 DNAJC28 DNAJC8 DNM1L DNM2 DNMT1 DNMT3B DOCK3 DOK4 DOK5 DOLK DOLPP1 DOP1A DPEP2 DPH2 DPM2 DPP4 DRAP1 DRC3 DRC4 DRICH1 DSC2 DSG1 DSG3 DSN1 DSTYK DTYMK DUOX1 DUS4L DUSP26 DUT DYM DYNC1LI2 DYNC2I1 DYNLT3 DYRK4 E2F4 E2F6 EBP ECD ECH1 ECHS1 ECPAS ECSIT ECT2 EDEM2 EDF1 EDIL3 EEF1A1 EEF1D EFCAB11 EFEMP1 EFHD2 EFL1 EFNB1 EGLN1 EHBP1 EHD1 EHD4 EHF EHMT1 EI24 EIF2B4 EIF2S1 EIF2S2 EIF3I EIF3K EIF4A1 EIF4A2 EIF4A3 EIF4B EIF4E EIF6 ELAPOR1 ELF3 ELK1 ELK3 ELL2 ELOB ELOVL1 ELP5 EMC3 EMC8 EMCN EMD EMID1 ENO1 ENO2 ENOPH1 ENPP4 ENTPD1 ENTPD7 ENTREP1 EOGT EP300 EPHA5 EPHB4 EPHX1 EPS8 EPS8L1 ERBIN ERG28 ERI3 ERICH1 ERMAP ERN1 ESD ESRRG ETF1 ETFA ETFB ETNK1 ETV3 ETV6 EVPL EXO1 EXOC2 EXOC3 EXOSC10 EXOSC4 EXOSC9 EXT1 EXTL1 EZH2 F10 F2RL1 FABP5 FADD FADS1 FADS2 FAM110B FAM111A FAM114A1 FAM114A2 FAM149B1 FAM162A FAM168A FAM216A FAM222B FAM3A FAM53B FANCE FANCL FASTKD4 FBL FBXL14 FBXL15 FBXL4 FBXO42 FBXO5 FBXO7 FCGR2B FCHSD2 FCRL2 FDFT1 FDPS FDX1 FEN1 FEZF2 FGF13 FGR FH FHL1 FHL2 FICD FKBP15 FKBP1A FKBP4 FKBP9 FKBPL FKRP FLNA FLOT2 FLRT1 FLT4 FMNL1 FMO3 FMR1 FN1 FOLR3 FOXC2 FOXI1 FOXJ3 FOXM1 FOXN1 FOXN2 FOXO4 FPGS FRG1 FRMPD4 FRYL FTSJ3 FURIN FUT3 FXR2 FXYD6 FXYD7 FZD3 FZD9 G3BP1 G3BP2 GABBR1 GABPB1 GABRA4 GABRB1 GABRD GABRG3 GABRP GAD1 GADD45G GADD45GIP1 GAGE1 GAL3ST4 GALE GALK1 GALK2 GAMT GAN GANAB GAPVD1 GAR1 GBP2 GCKR GCNT3 GDF15 GDI2 GDPD2 GDPD3 GEMIN2 GEMIN4 GEMIN6 GFRA2 GGA3 GGCX GGH GID4 GINS2 GIPC1 GIT1 GJA1 GJA4 GK3 GLB1 GLB1L GLIPR1 GLOD4 GLRX GLRX2 GLRX3 GLRX5 GLT8D1 GM2A GMNN GMPPA GMPR GNA11 GNA12 GNAI3 GNAS GNG13 GNL3 GNPTAB GOLGA3 GOLGA8A GOLPH3 GOLT1B GON4L GOT2 GPATCH2L GPATCH8 GPBP1L1 GPC4 GPHN GPLD1 GPNMB GPR153 GPR157 GPR171 GPR37L1 GPR39 GPR65 GPR85 GPRC5C GPX3 GRAP GRAP2 GRB10 GRB2 GRIA2 GRIK1 GRIK4 GRIN1 GRIN2C GRK4 GRK6 GRM5 GRP GRPEL1 GRSF1 GRTP1 GRWD1 GSAP GSDMB GSDMD GSE1 GSK3A GSK3B GSPT1 GSS GSTA4 GSTO1 GTF2A2 GTF2E2 GTF2H5 GTF3C1 GTPBP1 GTPBP2 GTPBP8 GUSB GYG1 GYS2 H1-10 H2AC18 H2AC8 H2BC11 H2BC12 H2BC9 HACD2 HACD3 HADH HADHA HAGH HAPLN2 HAS1 HAS2 HAUS4 HAUS6 HAX1 HBP1 HCCS HCK HDAC1 HDAC7 HDC HEATR1 HEATR3 HEPH HEXA HEY1 HIC1 HIF1A HIF1AN HIF3A HIGD1B HINT1 HIP1R HIPK2 HIVEP1 HJURP HK3 HLCS HLTF HMG20B HMGB2 HMGCS1 HMGN4 HMGN5 HMMR HMOX1 HMOX2 HNRNPA2B1 HNRNPDL HNRNPF HNRNPK HNRNPR HNRNPU HOXB7 HOXC6 HOXD9 HPF1 HPS1 HPS6 HRAS HRH3 HSD17B10 HSD17B11 HSD17B12 HSD17B7 HSF2 HSP90AA1 HSPA13 HSPA4 HSPA4L HSPA6 HSPA8 HSPB1 HSPB8 HSPBP1 HSPD1 HSPG2 HTRA1 HTT HYAL4 IARS1 IARS2 IBTK ICAM3 ICAM4 ICE1 ICMT ICOSLG IDH3B IDI1 IDS IFITM2 IFT52 IFT74 IGBP1 IGF2R IGFBP2 IGFBP4 IGSF3 IGSF9B IKZF3 IL11RA IL17RB IL2RG IL33 ILK ILKAP IMP3 IMPA1 INA INF2 ING2 INPP5K INPPL1 INSIG1 INTS6 INTS9 INVS IP6K1 IPO13 IPO5 IQGAP1 IQSEC2 IQSEC3 IRAK4 IRF1 IRF6 ISG20 ISLR IST1 ITGA2 ITGAM ITGB1 ITGB1BP1 ITGB7 ITIH3 ITM2A ITPA ITPKC ITPR3 ITSN2 JAM3 JCHAIN JHY JMJD6 JPT1 JRKL JTB JUP KARS1 KAT2B KAT5 KCNA1 KCNA5 KCNAB1 KCNC1 KCND1 KCNH6 KCNIP1 KCNJ2 KCNJ3 KCNJ8 KCNJ9 KCNK10 KCNMB2 KCNMB3 KCNN3 KCNV1 KCTD15 KCTD9 KDELR1 KDELR2 KDM2A KDM5C KDM8 KDR KHDRBS1 KHDRBS2 KIDINS220 KIF11 KIF15 KIF18A KIF18B KIF1A KIF20B KIF23 KIF2A KIF2C KIF4A KIFBP KIRREL1 KL KLF3 KLF6 KLHDC2 KLHDC4 KLHL4 KLK1 KLRB1 KLRF1 KMO KMT2A KNOP1 KPNA2 KPNA4 KREMEN2 KRR1 KRT10 KRT14 KRT23 KRT31 KRT8 KYAT3 L3MBTL1 LAMA4 LAMB1 LAMB4 LAMP3 LANCL1 LAPTM5 LARS2 LASP1 LAT2 LATS1 LCOR LDLR LGALS1 LGALS3 LGALS3BP LGMN LIG1 LIMK2 LIN7B LIPA LMBR1L LMNB1 LMO3 LMTK2 LONP1 LPAR1 LPCAT3 LPGAT1 LPP LRP12 LRP1B LRPAP1 LRPPRC LRRC1 LRRC14 LRRC17 LRRC47 LRRC59 LSM2 LSM4 LSM5 LSM6 LSM8 LSS LUC7L3 LUZP1 LY6D LY96 LYRM2 LYRM4 LZTR1 MAD2L1 MAD2L1BP MAFG MAG MAGI2 MAGOHB MAK MAK16 MAN1B1 MAN2B2 MAP2K2 MAP2K7 MAP3K4 MAP3K7CL MAP9 MAPK3 MAPK7 MAPK8IP3 MAPKAPK2 MAPRE3 MARCKSL1 MARK1 MAST2 MATN1 MATN2 MATR3 MAU2 MAZ MBD4 MBNL1 MBTD1 MC4R MCCC1 MCM10 MCM2 MCM5 MCM6 MCM7 MCOLN3 MCPH1 MCRS1 MCUB MED12 MED14 MED24 MED25 MED28 MEOX2 MEPCE MEST METTL13 METTL17 METTL22 METTL25B METTL4 MEX3D MGA MGAT2 MGST2 MICA MICAL3 MICB MID1IP1 MIF MIIP MILR1 MKI67 MKLN1 MKS1 MLEC MLPH MLST8 MLX MMADHC MMP12 MMP24 MMP27 MMP28 MMS19 MNX1 MOB3B MOCS1 MOCS2 MOGS MORC3 MORF4L1 MOSPD1 MPC2 MPG MPPE1 MPRIP MPZL1 MRM3 MRPL12 MRPL13 MRPL17 MRPL19 MRPL20 MRPL23 MRPL33 MRPL49 MRPS11 MRPS16 MRPS2 MRPS22 MRPS27 MRPS33 MRPS35 MRPS7 MS4A6A MSANTD2 MSL1 MSL3 MSMO1 MSN MSRB2 MT1F MT2A MT3 MTCH1 MTCH2 MTERF3 MTFR1 MTHFD2 MTIF2 MTMR14 MTPAP MUL1 MXD1 MYBPC1 MYC MYCBP MYCT1 MYF5 MYO10 MYO15B MYO16 MYO1B MYO1C MYO1D MYO1F MYO5C MYO6 MYO9B MYT1 MZB1 N4BP1 N4BP3 NAA10 NAA50 NAALAD2 NAB2 NABP2 NACA NAGA NAP1L1 NAP1L4 NAPA NARS1 NAT10 NBEA NBL1 NCAPD3 NCAPG NCAPH NCBP1 NCBP3 NCLN NCOR1 NCOR2 NCR3 NDNF NDRG1 NDST1 NDUFA9 NDUFAB1 NDUFAF3 NDUFB11 NDUFB7 NDUFS3 NDUFS8 NDUFV1 NEB NECAB3 NECAP1 NECTIN1 NEFM NEK7 NELFB NELFCD NET1 NEU3 NEURL1 NFE2L2 NFKBIA NFS1 NFU1 NHEJ1 NHP2 NIBAN1 NID1 NIF3L1 NIP7 NIPA2 NIPSNAP1 NIT1 NIT2 NLE1 NLGN3 NLGN4X NLRP3 NME6 NME7 NMT1 NOAZFP NOC3L NOCT NOL8 NOP10 NOP16 NOP56 NOTCH2 NOTCH3 NPAS3 NPC2 NPDC1 NPEPL1 NPLOC4 NPM3 NPTX2 NPTXR NPY1R NQO1 NR0B2 NR1D2 NR2F2 NR4A3 NRAS NRBF2 NRF1 NRIP1 NRIP2 NSD2 NSMF NT5DC2 NT5E NTAN1 NUCKS1 NUDCD3 NUDT1 NUDT3 NUP153 NUP205 NUP37 NUP62 NUP88 NUP93 NVL NXF3 NXN OAZ2 ODC1 OFD1 OGFOD2 OGFRL1 OGT OLAH OLIG2 OPCML OR12D2 OR12D3 ORC1 ORC2 ORC3 ORC6 OS9 OSBPL1A OSBPL2 OTUB1 OTUD3 OXA1L OXLD1 OXSR1 P2RX4 P2RY13 P4HA1 P4HA2 PA2G4 PACRG PAFAH1B3 PAICS PAK1IP1 PAK5 PALM PAN2 PANK3 PAPPA PAPSS2 PAQR4 PARG PARP1 PARP2 PARP3 PBK PBLD PCBP4 PCDH12 PCDH7 PCDH8 PCDHB6 PCDHGC3 PCGF2 PCLO PCMT1 PCNA PCSK1N PCYT1B PDCD5 PDE2A PDE5A PDGFB PDIA5 PDIA6 PDK1 PDK4 PDLIM2 PDP1 PDPR PDSS1 PDSS2 PDYN PDZD7 PDZD8 PEBP1 PELI2 PEMT PEX10 PEX14 PEX16 PEX6 PFKL PFN1 PGAM1 PGAP4 PGK1 PGM1 PHB1 PHC1 PHC3 PHF8 PHIP PHKB PHYH PIAS1 PIAS4 PIGZ PIK3CD PILRA PIN1 PIP5K1A PIP5K1C PITRM1 PJA2 PKN1 PKNOX2 PKP3 PLA2G2A PLA2G6 PLA2R1 PLAA PLAC8 PLBD1 PLCB3 PLCB4 PLCG1 PLCH2 PLEC PLEKHA6 PLEKHB2 PLEKHH3 PLEKHM1 PLIN1 PLN PLPP3 PLPPR2 PLPPR4 PLXNA3 PLXNC1 PMP2 PMPCA PMPCB PMVK PNKP PNMA1 PNMA2 PNO1 PNOC PNP PNPLA3 POFUT1 POLA2 POLD2 POLE POLE3 POLI POLR2D POLR2H POLR2K POLR2L POLR3B POLR3C POLR3D POLR3K POMT2 PON2 POP1 POP4 POP5 POP7 POPDC2 POU2AF1 PPA1 PPA2 PPAT PPFIA4 PPIE PPIF PPIH PPM1E PPM1G PPM1H PPME1 PPP1CA PPP1R10 PPP1R12B PPP1R16B PPP1R17 PPP1R1A PPP1R37 PPP2R1A PPP2R2A PPP3CC PPP4R2 PPP6C PPP6R3 PPWD1 PRAF2 PRAMEF10 PRC1 PRDM1 PRDM13 PRDM5 PRDX2 PRDX4 PRDX6 PRICKLE3 PRKAB2 PRKAG1 PRKAR1A PRKCD PRKCG PRKCI PRKCZ PRKX PROM1 PROS1 PRPF31 PRPF4 PRPH2 PRPS2 PRR36 PRSS16 PRSS23 PSAP PSAT1 PSEN1 PSIP1 PSMA1 PSMA4 PSMA5 PSMA6 PSMB3 PSMB4 PSMB8 PSMC4 PSMC5 PSMC6 PSMD1 PSMD10 PSMD12 PSMD14 PSMD3 PSMD4 PSMD8 PSMD9 PSME1 PSME2 PSMG1 PSMG2 PTCD3 PTCH2 PTGES2 PTGES3 PTK2B PTK6 PTP4A1 PTP4A2 PTPN1 PTPN18 PTPRB PTPRC PTPRCAP PTPRH PTPRK PTPRN PTPRZ1 PUF60 PUM2 PUS7 PUS7L PWP1 PWP2 PXDN PXMP2 PYCARD PYCR1 PYGL QDPR QTRT1 RAB11A RAB14 RAB1B RAB26 RAB36 RAB3D RAB3GAP2 RAB40C RAB5B RAB6A RAB8A RABEPK RABGAP1 RACGAP1 RACK1 RAD9A RADX RALGPS2 RALYL RAN RAP1GAP RAP1GAP2 RAPGEF3 RAPGEF4 RAPGEF5 RASGRP3 RASL11B RASSF4 RBBP4 RBBP5 RBBP7 RBCK1 RBFOX1 RBM15 RBM28 RBM34 RBM41 RBM47 RBMS1 RBMS2 RCAN1 RCAN2 RCBTB1 RCBTB2 RCC1L RCHY1 RCN1 RCN2 RDH5 RDX REEP4 REEP5 REL RELA REST RETREG3 RETSAT REX1BD REXO4 RFC2 RFC3 RFC4 RFK RFTN1 RGCC RGN RGP1 RGS14 RGS19 RHBG RHEB RHOBTB2 RHOT2 RIDA RIF1 RINT1 RIT1 RLN2 RMDN3 RMND5B RNASE1 RNASE6 RNASEL RND1 RNF122 RNF170 RNF19A RNF208 RNF216 RNF220 RNF5 RNFT1 RNGTT RNMT RNPS1 ROBO1 ROR1 ROR2 RPA1 RPE RPF1 RPH3A RPL11 RPL13A RPL14 RPL15 RPL17 RPL19 RPL23A RPL24 RPL27 RPL27A RPL28 RPL30 RPL31 RPL32 RPL35A RPL36 RPL36AL RPL37 RPL37A RPL41 RPL7A RPL8 RPLP0 RPLP1 RPN1 RPP30 RPS12 RPS13 RPS14 RPS15A RPS16 RPS19 RPS2 RPS21 RPS24 RPS27 RPS27L RPS29 RPS3A RPS4X RPS4Y1 RPS6KA1 RPS6KA2 RPSA RRAGA RRAGB RRAS2 RRP1 RRP15 RSAD2 RTCB RTF1 RTN2 RTN3 RTRAF RUFY1 RUNDC3B RUNX1T1 RUSC1 RUSC2 RUVBL1 RYK S100A10 S100A11 S100A13 S100A5 S100A6 S100PBP SAC3D1 SACS SALL2 SAMD14 SAMD4B SAMD9 SAMM50 SAP30 SAR1A SAV1 SBNO2 SCAF8 SCAMP3 SCAND1 SCARF1 SCCPDH SCGB1D2 SCLY SCML1 SCN3A SCN4A SCN7A SCNN1D SCP2 SDHB SEC11A SEC13 SEC14L1 SEC14L2 SEC14L5 SEC23A SEC61B SEH1L SEL1L3 SELENOP SELENOT SEMA6A SENP6 SEPHS1 SEPHS2 SERPINB13 SERPINB6 SERPINB7 SETD1B SETD3 SETD5 SETMAR SEZ6L SF3A1 SF3B3 SF3B4 SGCB SGCG SGK1 SH2B1 SH3BGR SH3BP1 SH3BP5 SHARPIN SHCBP1 SHFL SHOC2 SHOX2 SHQ1 SHROOM2 SIAH1 SIL1 SIM1 SIN3B SIPA1 SIPA1L3 SIRT4 SIRT6 SIVA1 SKIC2 SKIC3 SKP2 SLC13A3 SLC14A2 SLC15A3 SLC17A5 SLC1A5 SLC20A1 SLC20A2 SLC22A5 SLC25A22 SLC25A37 SLC25A38 SLC25A5 SLC25A6 SLC28A3 SLC2A6 SLC31A1 SLC35B1 SLC35E2B SLC35F2 SLC35H1 SLC38A10 SLC38A2 SLC39A1 SLC39A8 SLC3A2 SLC49A3 SLC4A1AP SLC4A2 SLC4A3 SLC52A1 SLC52A2 SLC67A2 SLC6A1 SLC6A11 SLC7A1 SLC7A10 SLC9D1 SLCO1A2 SLCO1C1 SLIRP SLITRK2 SLITRK5 SLK SMAD2 SMAD4 SMARCC1 SMARCD2 SMARCD3 SMARCE1 SMC1A SMC4 SMG1 SMG5 SMG9 SMIM7 SMIM8 SMO SMPX SMS SMYD5 SNAI1 SNAP91 SNCA SNCAIP SND1 SNRNP35 SNRPA SNRPA1 SNRPB SNRPB2 SNRPD1 SNRPD2 SNRPD3 SNRPE SNRPF SNRPG SNRPN SNTB2 SNW1 SNX27 SNX5 SNX6 SOAT1 SOCS1 SOCS3 SORD SOS1 SOX12 SOX13 SOX17 SOX18 SOX9 SP140 SPA17 SPATA6 SPATS2 SPC25 SPDL1 SPG21 SPI1 SPIDR SPIN1 SPON2 SPR SPRR1A SPRYD7 SPSB1 SPSB3 SPTBN2 SPTBN5 SQLE SRGAP3 SRM SRP9 SRPK2 SRPRB SRPX SRPX2 SRRM2 SRSF11 SRSF3 SRSF5 SRSF6 SSR1 SSR2 SSRP1 SST ST18 ST8SIA1 STAG3 STAMBP STAT1 STEAP3 STK17A STK17B STK4 STMN1 STOM STON1 STRN4 STUB1 STX10 STX6 STX7 STX8 STXBP3 SUCLG2 SUCO SULT1B1 SULT2B1 SUMO3 SUN2 SUPT16H SUPT7L SUPV3L1 SUSD4 SUV39H1 SYMPK SYNCRIP SYNJ2BP SYNPO SYPL1 SYT13 SYT5 SZT2 TAB2 TAF1B TAF1D TAF5 TAGLN3 TANK TAOK3 TAP1 TARDBP TARS1 TASOR TBC1D15 TBCB TBP TBX1 TBX21 TBX5 TBX6 TBXAS1 TCEA2 TCEAL4 TCERG1 TCF12 TCF3 TCF7L1 TCIM TCN1 TCN2 TDG TDP1 TEAD1 TECR TENT4A TEP1 TERF2 TESK1 TEX10 TFAM TFAP2A TFDP1 TFEC TFG TFPI TFPI2 TFR2 TGFB1 THADA THAP11 THAP3 THOC1 THOC6 TIAL1 TICAM1 TIE1 TIMCC TIMELESS TIMM13 TIMM17B TIMM44 TIMM9 TIPIN TIPRL TJP1 TJP2 TJP3 TK1 TKT TLCD3A TLK2 TLN2 TLR7 TM2D1 TM2D3 TM4SF5 TM6SF1 TM9SF2 TM9SF3 TMBIM1 TMBIM4 TMCC2 TMCO1 TMED1 TMED10 TMED2 TMED3 TMEFF1 TMEM109 TMEM121 TMEM127 TMEM147 TMEM151B TMEM158 TMEM168 TMEM176A TMEM222 TMEM267 TMEM33 TMEM39A TMEM40 TMEM50A TMEM53 TMEM59L TMEM63A TMEM97 TMPO TMUB2 TNFAIP1 TNFAIP6 TNFAIP8 TNFRSF11A TNFRSF21 TNFSF10 TNFSF13 TNFSF15 TNFSF9 TNKS TNRC6B TNS4 TOMM34 TOP1 TOP2A TOPBP1 TOR1A TOX TP53 TP53AIP1 TP53BP1 TP53I11 TP63 TP73 TPI1 TPM1 TPX2 TRAF3IP3 TRAF6 TRAK2 TRAM2 TRAPPC11 TRAPPC2L TRAPPC3 TRAT1 TREM2 TRIAP1 TRIB1 TRIB3 TRIM13 TRIM25 TRIM44 TRIM45 TRIP13 TRMT112 TRMT13 TRMT61A TRMU TRPS1 TSC22D2 TSGA10 TSKS TSKU TSLIG3A TSN TSNAX TSPAN13 TSPAN4 TSPO TSPOAP1 TSPYL1 TSPYL2 TSSC4 TTC1 TTC17 TTC33 TTI1 TTK TTLL4 TTLL5 TUBB2B TUBB4A TUBB6 TUSC2 TUT1 TUT4 TUT7 TVP23B TWF1 TXLNA TXN2 TXNDC9 TXNRD2 TYMS TYROBP TZMP1 U2AF2 U2SURP UBA3 UBA6 UBAP2L UBE2C UBE2E1 UBE2G1 UBE2G2 UBE2L6 UBE2O UBE2S UBE2W UBE3A UBE3C UBL3 UBL4A UBP1 UBR4 UBXN2B UBXN7 UCHL5 UCK2 UCP3 UFL1 UFM1 UGCG UGDH UMPS UNC119B UNC45A UNC5C UNC93B1 UNG UNKL UPF1 UQCR10 UQCRB UQCRC1 UQCRC2 UQCRFS1 UQCRH UQCRQ USF2 USO1 USP1 USP13 USP19 USP2 USP21 USP25 USP3 USP6NL USP7 UTP11 UTP18 UTP6 VAMP1 VAT1 VBP1 VCL VCP VDAC2 VEGFA VGF VGLL4 VIL1 VIM VIPAS39 VKORC1 VPS13B VPS26A VPS45 VRK1 VRK3 VSNL1 VTI1B WARS1 WAS WASHC4 WASHC5 WBP11 WBP4 WDR1 WDR12 WDR19 WDR6 WFS1 WHR1 WIPF1 WIPF2 WIPI2 WNK1 WNT5B WNT7A WSB2 WT1 WWC2 XDH XPNPEP3 XPO6 XPOT XYLT2 YARS1 YBX1 YBX3 YEATS2 YLPM1 YRDC YTHDF1 YWHAB YWHAE YWHAQ ZBED2 ZBED8 ZBTB7B ZC2HC1A ZC3H3 ZCCHC24 ZCCHC8 ZDHHC18 ZDHHC6 ZFHX2 ZFYVE21 ZFYVE26 ZKSCAN8 ZMPSTE24 ZMYM1 ZMYND10 ZNF10 ZNF117 ZNF135 ZNF142 ZNF143 ZNF154 ZNF16 ZNF185 ZNF219 ZNF222 ZNF225 ZNF232 ZNF234 ZNF248 ZNF253 ZNF254 ZNF268 ZNF280B ZNF318 ZNF334 ZNF33B ZNF384 ZNF385D ZNF395 ZNF408 ZNF442 ZNF446 ZNF484 ZNF510 ZNF518A ZNF532 ZNF552 ZNF557 ZNF692 ZNF696 ZNF706 ZNF710 ZNF75D ZNF813 ZNF839 ZNHIT6 ZSCAN9 ZWILCH ZWINT ZZEF1
